Paper: PMC10603195 (part 8 of 12)
Gene lists read by software from the paper's tables and supplementary files (Rummagene). Names were converted to human gene symbols, whatever the organism studied; row order is not kept.

Column: DataSheet5.xlsx-DEGs_ontology-Unnamed_163
Caption: Click here for additional data file
Genes (51): ACTG1, ASB6, ATN1, ATP9A, BMP7, CDK5, CHRM3, CUL4A, ESR1, ETS2, FGFR3, FOXP1, GRK5, HSPA1A, IL18R1, INO80C, KMT2A, KRAS, LAMTOR2, MAST2, MDK, NEK7, NPM1, PER2, PIAS4, PICALM, PIWIL2, PLEKHA5, PRAG1, PRKRA, PSMB9, PSMC6, RICTOR, RORA, RPA1, SBNO1, SHQ1, SIN3B, SPC24, STAT3, SYS1, SYT17, TAF13, TGFB1, TMEM115, TNFAIP8, TRAPPC2L, VHL, YWHAB, ZNF224, ZNF653

Column: DataSheet5.xlsx-DEGs_ontology-Unnamed_164
Caption: Click here for additional data file
Genes (51): ARRB2, BMP4, CHD7, CLCF1, CLEC7A, CSF2, CSF3, CYTH1, DAB2IP, DDX3X, DIAPH1, DKC1, DLG5, DLX5, FOXA1, GPER1, GSK3B, HIC2, HSPA1B, IGFBP1, INO80D, ITGB1, LNX1, LPIN3, MAPK14, MDK, MSN, MYD88, NCF2, NR1H3, NR3C1, NR3C2, NUP153, PER1, PIK3CD, RALGAPA2, RPS27A, SBNO2, SEMA4D, SF3B1, SPSB2, STK10, STK24, TAF9B, TNIP1, TXNRD1, UBE2D1, UBE2Z, WT1, ZNF699, ZNF70

Column: DataSheet5.xlsx-DEGs_ontology-Unnamed_165
Caption: Click here for additional data file
Genes (55): ATXN1, BCL7B, BMP2, BUB1B, CALCOCO1, CAPRIN2, CCNT1, CHMP4C, COPS2, CSF2, CTNNB1, DLX6, DMTF1, DOCK11, ETS1, FCMR, FER, FGFR2, FHL2, FOXO4, GPER1, GSR, HSPA1A, ILK, ITCH, LAPTM5, MAF, MAPK12, NACC1, NDC80, NEURL1, NFKB1, NOTCH1, PER3, PLEKHA6, RAB2A, RAB43, RAN, RORA, RPS27A, RYBP, SIX1, SPAG9, SPSB1, SRP68, SRSF11, TENT4A, TRIM36, TRIM44, TXN2, WNT5A, WNT7A, WT1, ZNF213, ZNF512B

Column: DataSheet5.xlsx-DEGs_ontology-Unnamed_166
Caption: Click here for additional data file
Genes (53): AXL, BCAR3, BRD4, CDK5, CDK7, CFLAR, CHD3, CHMP2B, CSF1, CTNNB1, DOCK6, DUSP16, EMILIN1, ETS2, FOXO3, FOXO6, GSK3A, HK2, HSPA1B, HSPB1, IL1RAP, ITGAV, KAT6A, KIF5B, KMT2A, LIMS1, MAD2L2, MED30, MSI2, NFKB2, PIAS3, PLEKHA3, PRAG1, PSMC4, PSMC6, RAB32, RTKN, SASH1, SMO, SNCAIP, SORT1, SPSB1, STK26, SYDE1, TAF11, TATDN2, TPPP, TRIP12, UBE2V2, WT1, ZNF586, ZNF697, ZNF76

Column: DataSheet5.xlsx-DEGs_ontology-Unnamed_167
Caption: Click here for additional data file
Genes (54): ACTG1, ARHGDIA, CASP9, CDK2, CDKN2A, CHMP4B, COPS2, CUL4A, CXCL8, DENND5A, DHRS2, DLX5, DOCK5, EPPK1, FOSB, FOXO1, FOXO4, GPAM, HIP1R, HIPK1, HK1, HSPA1A, IRS1, ITGB1, KAT6A, KBTBD7, KIF18A, LAMTOR3, MARK4, MBIP, MSI2, NFKBIA, NKX3-1, NR1H3, NR3C2, PIN1, PLEKHG3, PSMC4, PSMC6, RAB2B, RAB30, RNF20, SESN1, SIX1, TNIP2, TUBB4B, UBE2D2, VPS72, YEATS2, ZFAND6, ZNF436, ZNF584, ZNF74, ZPR1

Column: DataSheet5.xlsx-DEGs_ontology-Unnamed_168
Caption: Click here for additional data file
Genes (52): AP2B1, BCL3, CARD16, CDK1, CDK6, CIB1, CLCF1, CSNK1A1, DDX3X, ERC1, ETAA1, FGF19, FOXO3, GLIS2, HIPK3, HSP90AB1, IL6, KBTBD8, KIF5B, LAMTOR2, LIMS1, LPCAT4, MAPK14, MDM4, NEURL1, PIDD1, PKP1, PPIL2, PRODH, PSMB8, PSMC4, PTPN6, RALGAPB, RB1CC1, RNF141, RRP1B, SBF1, SESN2, SHC1, SPRED2, STK10, TBC1D8, TGFBR1, TXN2, UBE2D2, UBE2D3, USP7, YY1, ZKSCAN3, ZNF217, ZNF460, ZNF556

Column: DataSheet5.xlsx-DEGs_ontology-Unnamed_169
Caption: Click here for additional data file
Genes (52): ABI1, ADTRP, ARCN1, ASB1, BCL2, BHLHE40, BRF1, CELF1, CISH, CLSTN1, CSF3, DOCK11, DOCK9, DUSP22, ETNK1, GATAD2B, GRB10, HDGF, HSPA1B, JADE1, KIAA1549, KMT2B, KPNB1, MDK, MEN1, NPAS1, NRG1, PDCD4, PIWIL2, PLEKHF1, RAB11A, RAB36, RNF149, RNF26, SH3GL1, SLC9A1, STAT1, STK10, TAB2, TAF4B, TAOK3, TATDN2, TGFB2, TLK2, UBE2S, UBE2Z, VEGFA, YAF2, ZKSCAN5, ZNF212, ZNF554, ZNF699

Column: DataSheet5.xlsx-DEGs_ontology-Unnamed_170
Caption: Click here for additional data file
Genes (51): CCNA2, CDK2, CLU, CSF2, DDX3X, DNAL4, EP300, FBXL15, FRK, GATAD2A, GTF2H5, LAMTOR2, LCN2, LPCAT3, MAD1L1, MAP3K13, MDM2, MIB1, MLST8, NEDD4, NKX3-1, NPAS2, NSF, OXSR1, PIK3CD, PLOD2, PPP1R13B, PSEN1, PSMB9, PTPN2, RLIM, SBNO2, SESN1, SOWAHC, SPRED1, STAT1, STAT2, STK11, SYDE1, TBC1D20, TJP1, TPM4, TTC5, UBE2D3, USP5, ZFHX3, ZNF211, ZNF213, ZNF425, ZNF430, ZNF674

Column: DataSheet5.xlsx-DEGs_ontology-Unnamed_171
Caption: Click here for additional data file
Genes (51): ANAPC2, ARHGDIA, BMPR1B, CASP2, CCNT2, CDKN2A, CHMP2B, CHUK, CSF1, CXCL8, DLX1, DUSP10, DUSP19, ERCC4, F12, FGFR3, FNTA, FOXO1, FOXO3, GATAD2A, HGS, HSPA1A, IGFBP1, JADE3, KLHL3, KTN1, LAMTOR2, LAMTOR3, MED30, NAV3, NOTCH2, PCDHB16, RAB10, RALGAPA1, RASGRF2, SESN2, SH3RF2, SKI, TENT4A, TGFB1, TGFBR1, TGIF2, TNF, TRAPPC2L, TTC3, UBE2D1, UBE2N, USP4, ZKSCAN4, ZNF658, ZNF697

Column: DataSheet5.xlsx-DEGs_ontology-Unnamed_172
Caption: Click here for additional data file
Genes (52): AGBL5, BICRAL, BNIPL, CDH11, CDK1, DDX3X, DOCK8, DVL1, FGFR2, FGFR3, FOXO1, GLIS2, GNPDA1, GRB10, HEYL, IGFBP3, IRS1, IRS2, ITCH, JADE2, KHDRBS1, KIF5B, KMT2D, LAMTOR3, MAP2K3, MDM4, MLST8, MYO1E, NR1H2, OXSR1, PEX12, PIK3CD, PLAUR, PNPLA4, POFUT1, PSMD12, PYCARD, RAB35, RALGAPA2, RLIM, RPA3, STAT3, TAB3, TAF1, TGFBR1, TGFBR2, TPM3, VPS72, YPEL5, ZKSCAN1, ZNF451, ZNF691

Column: DataSheet5.xlsx-DEGs_ontology-Unnamed_173
Caption: Click here for additional data file
Genes (49): ABL1, ARHGDIA, ATAD2, CCNA2, CELF1, CHFR, CHMP4C, CSF2, EP300, ESYT2, FBXO22, FGFR2, GATAD2B, GOLPH3, GPER1, ILK, KLHL22, LAMTOR3, LNX1, LRRFIP1, MAP2K4, MAP3K7, MEN1, MXD4, NOTCH1, NPAS2, NUMB, PSMD11, REG1A, RNF141, RNF146, RORA, RPS3A, RYBP, SFPQ, SLC9A1, SNAP23, SNX18, SWAP70, TAB2, TAOK1, TTC5, TUBGCP5, USP3, WNT5A, YWHAZ, ZBTB18, ZNF572, ZNF653

Column: DataSheet5.xlsx-DEGs_ontology-Unnamed_174
Caption: Click here for additional data file
Genes (49): BMP6, CCNT1, CHMP4B, CHUK, CREBZF, CTNNB1, DLX4, DNMT3B, DOCK7, DR1, DVL3, ERCC1, ESYT1, ETFA, FHL1, FRK, GSK3B, GSR, IGFBP1, IL1RAP, IRS2, ITGA6, ITGB1, LOXL2, MIB1, MNAT1, MYBBP1A, MYLIP, NECAP2, OXSR1, PIM1, PSMB8, PSMD14, RAB32, RPA3, SBNO2, SETBP1, SPSB2, SZT2, TAB1, TAF5L, TGFBR1, TGFBR3, TMOD3, TPM4, UFM1, USP2, WWC1, ZNF212

Column: DataSheet5.xlsx-DEGs_ontology-Unnamed_175
Caption: Click here for additional data file
Genes (48): ADRA1B, ARHGEF10L, ATXN1, BMP4, BRPF1, BRWD1, CBFB, CIB1, CXCL1, DYRK3, ERCC2, FST, GLIS2, GTF2H5, HDAC2, HSPA1B, ILDR1, ITGB8, KDM5C, KRT18, KSR1, MAP2K3, NFIA, NR1H3, PIM3, PNPLA2, PRR5, RAB30, RALGAPA1, RNF146, SAPCD2, SHLD2, SNX16, SPSB1, TBC1D25, TENT5B, TGFBR2, TGM1, TNF, TUBGCP2, UBAP1, UBE2D3, UBE2E1, VRK2, YWHAE, ZBTB18, ZNF211, ZNF516

Column: DataSheet5.xlsx-DEGs_ontology-Unnamed_176
Caption: Click here for additional data file
Genes (50): AXL, BIRC5, BMP2, CCND1, CCNT2, CDC73, CLU, CTNNBIP1, CUL4A, DENND6A, EEF1A1, EMILIN1, ESRRA, FOXO4, GATAD2A, GSK3A, GSK3B, HIPK1, HSPA1A, IL7R, IQCJ-SCHIP1, KCTD3, LATS1, LDB1, MAP2K4, MBIP, MED30, MMP9, MTR, PECR, PHLDA1, PSMC6, PSMD13, RAB14, RALGAPB, ROCK1, SHC1, STK10, TAOK2, TCEA1, TERF2IP, TPM3, TRIP12, UBE2D1, VASH1, VWF, WT1, WWC2, YWHAB, ZBTB14

Column: DataSheet5.xlsx-DEGs_ontology-Unnamed_177
Caption: Click here for additional data file
Genes (49): ATN1, BICRAL, CDC25C, CREB1, CSF3, CUL1, DOCK7, ERN1, FBXO10, FER, FGF2, FLCN, FOXO3, GATAD2B, GRB10, HSP90AB1, KBTBD7, MAST4, MYD88, NCBP2, NFIB, NKX3-1, PFDN1, PPP1R9B, PSMB9, PTAR1, RAB36, RORA, SBNO1, SEMA3C, SH3RF3, SLC27A1, SMYD2, SNX17, STAM2, SWAP70, SZT2, TAF7, THRA, TMEM14A, TNFAIP1, TRIP12, TTLL4, USP13, WT1, YWHAZ, ZBTB17, ZKSCAN3, ZNF691

Column: DataSheet5.xlsx-DEGs_ontology-Unnamed_178
Caption: Click here for additional data file
Genes (48): AGRN, AKIRIN2, AXIN1, BCL2L1, BRPF3, CBY1, CEBPA, CLSTN1, COL4A2, COPA, CRCP, CSF2, CTNNB1, DVL3, EAPP, ETS1, FAM91A1, FBXO11, HAX1, HEYL, HMMR, HNRNPDL, HSPB1, IL6, KPNA4, LAMTOR2, LATS2, MAPKAPK3, MAST3, MCM7, NPAS1, OXSR1, PHLDA3, PSMB8, PSMC4, RND1, RND3, ROCK2, SPSB2, STK11, TAF1, TMEM101, TMOD3, UBE2E1, VIPAS39, YY1, ZBTB21, ZKSCAN3

Column: DataSheet5.xlsx-DEGs_ontology-Unnamed_179
Caption: Click here for additional data file
Genes (46): ARID1A, BAMBI, CASP8, CCNT1, CEBPB, CLEC7A, COPB1, CRLF3, CSF2, DR1, EEF1A1, FAS, FBXW2, FGF5, FLCN, FOXO1, HMGB2, LAMC2, LAMTOR3, LEMD3, LMNB1, MACROD1, MAP2K7, MAP3K8, MAPKAPK2, MAST2, NFKBIB, NUMA1, OCIAD2, PDS5B, PIK3CA, PPP2R5B, PSMC6, RORA, SEMA3D, SH3RF2, SMARCD1, STK11, TARBP2, TBC1D20, TGM2, TTLL1, UBE2D1, VRK2, ZBTB10, ZNF669

Column: DataSheet5.xlsx-DEGs_ontology-Unnamed_180
Caption: Click here for additional data file
Genes (47): ADAMTS1, AKIRIN1, ARID4B, BNIP3L, CHD3, CKS1B, COL4A1, CSF3, DHDDS, DNAJB11, DVL1, ERN1, FGF19, FOXN3, GPER1, GTF2H5, HDAC2, HIC1, IL13RA2, IL6ST, ITGB1, KCTD3, LCK, MSRB2, PHF21A, PIK3CD, PIM1, PKMYT1, PLB1, PPP2R5A, PSMC4, PTBP1, RAB3A, RASA1, RHOBTB3, RND1, SESN3, SPRY2, SPSB1, SRC, STK11, TAF2, TAF9, TENT5B, UBE2D3, WNT4, ZNF425

Column: DataSheet5.xlsx-DEGs_ontology-Unnamed_181
Caption: Click here for additional data file
Genes (47): ADM2, ADRB2, ALDH3A2, BIRC5, CAPN1, CASP1, CCNT2, CDC25C, CDK2, CSF1, CXCL8, DBT, ERCC5, GATAD2A, GLIS2, GLMP, HGS, IGFBP3, ILK, ITCH, LBH, LMNB1, LRP5, MAP3K7, MAPKAPK3, MBIP, MDK, NEK2, NRG1, PDS5A, PRDM1, RNF40, RPL22L1, SEMA3B, SMAD2, SPRED2, SQSTM1, TGFBR1, TGFBRAP1, TM7SF2, TMBIM1, TNIK, TNRC6A, UBE2D1, ZBTB11, ZFP30, ZKSCAN4

Column: DataSheet5.xlsx-DEGs_ontology-Unnamed_182
Caption: Click here for additional data file
Genes (46): ABI1, ABL1, BCL2, BIRC6, CAT, CCNT1, CD274, CDK5R1, CLIP1, CXCL1, CXXC1, EFHD2, FADS2, FAM91A1, FKBP4, FOXN2, GPER1, IL6R, KLC1, MAPKAPK2, MLST8, MSRB1, NAA16, NFKB1, NR3C1, NUP160, PIAS1, PIM3, PKD1, PMEPA1, PPP2R5D, PSMB9, RAB35, RBM22, RORA, SBNO2, SEMA3F, SESN1, SPRED1, TFAP2A, TRIML2, TTK, UBE2D4, WNT5A, YWHAQ, ZKSCAN1

Column: DataSheet5.xlsx-DEGs_ontology-Unnamed_183
Caption: Click here for additional data file
Genes (45): ATXN1, BIRC5, CCNB2, CHMP4C, CXCL2, DNAJB11, EEF2K, EP300, FBXO10, FOXK2, FOXN1, HGS, ITGAV, KHDRBS1, KLC4, KLHL7, KPNA1, LEMD3, MAP3K9, MDM2, MEN1, NAA15, NCF2, NCK2, NFKB2, PIK3C3, RAB32, RB1CC1, RORA, SEMA5A, SESN2, SMAD4, SMARCD1, SPDL1, SQSTM1, TAF1, TGFBR1, THBS1, TNF, UBAP1, YAF2, YY1, ZBTB18, ZKSCAN5, ZNF33B

Column: DataSheet5.xlsx-DEGs_ontology-Unnamed_184
Caption: Click here for additional data file
Genes (47): ACVR1B, ANAPC2, BCL7B, BIRC6, CCNB1, CDK9, CHMP4B, CNOT8, DHDDS, DNM1L, ETS2, FBXO11, FGF2, FLOT2, GGT1, HSPA1B, IRS1, KLC3, KMT2D, KRT6A, LMNB1, LY6K, MLST8, NACC1, NEDD4, NFKB1, NKX3-1, PPM1F, PRKAA1, PTHLH, RAG1, RB1CC1, RPL22L1, SBF1, SKI, SLC38A2, STAM2, STK11, TGFBR2, TNIK, TNPO1, TNRC6B, TOP1, TPST1, ZBTB17, ZFHX3, ZNF205

Column: DataSheet5.xlsx-DEGs_ontology-Unnamed_185
Caption: Click here for additional data file
Genes (45): AGRN, ALDH3A2, ASB9, ATAD3A, ATP6V1A, BOK, BRPF1, CASP8, CD276, CDK7, DR1, ERO1B, FASTKD4, FBXO27, FKBP4, GRK2, HADH, IL7R, ITGAV, KLF10, LBR, LOXL2, MAD1L1, MAP2K1, MAP2K3, MLLT6, NCK2, NFKB2, PARD6B, PPM1B, PRKAA1, PSMC6, RAB30, ROCK1, SESN3, SHC1, SMYD2, TBC1D25, TGM2, TLK2, TMBIM6, TNF, TPT1, UBC, ZNF689

Column: DataSheet5.xlsx-DEGs_ontology-Unnamed_186
Caption: Click here for additional data file
Genes (44): ABL1, ARHGEF28, BRPF1, CDKL2, CLIP1, CRB3, CREB1, DAB2, DENND6A, DLL4, DMTF1, ERC1, ESRRA, FGFR3, FOXO6, HSPA1A, IL11RA, ITGA3, ITGA5, KMT5A, MAP2K4, NEURL1, NKX3-1, PLEKHG3, PROS1, PSMD12, RAB3A, RBBP4, RBM15, ROCK1, ROCK2, SBF1, SMAD3, SP2, SQSTM1, THOC6, TMEM109, UBC, VPS72, YWHAG, YY1, ZFP30, ZKSCAN3, ZNF70

Column: DataSheet5.xlsx-DEGs_ontology-Unnamed_187
Caption: Click here for additional data file
Genes (45): AGPAT2, ANAPC2, ARHGAP17, BICRAL, BIRC2, CASP3, CDH1, CHUK, CLSPN, CSF1, CSNK1G3, EIF4G2, EMILIN1, ERBB3, FOXO4, HGS, HSPA1A, IGFBP3, MAP2K1, MORF4L1, NCBP2, NOTCH1, NRG1, PIAS4, PIK3CA, PLEKHG1, PPP1R12A, RAB36, RGCC, RLIM, ROCK2, RYBP, SESN1, SP4, STAM2, TBC1D13, TGFB1, TP53INP1, TRIM62, UBE2D2, ZBTB17, ZFP36, ZNF446, ZNF628, ZNF669

Column: DataSheet5.xlsx-DEGs_ontology-Unnamed_188
Caption: Click here for additional data file
Genes (45): ADGRV1, ANKRD28, ATP6V1A, ATXN1L, BCL3, BICRAL, BIRC3, BRMS1, BRPF3, CASP1, CCND1, COPA, CTNNB1, DR1, ERBB2, FBXO27, FGFR2, FOXO3, GNA12, IL4R, ITGA2, LCK, LIFR, MAP2K1, MDM2, MYBBP1A, NFATC2IP, NKX3-1, NLRP3, NUP133, OXSR1, PHYH, PSMD11, RAB35, RASAL2, RBM15, SEMA5A, SESN2, SFPQ, STAM2, TAF9, THBS1, UBE2D3, ZNF425, ZNF688

Column: DataSheet5.xlsx-DEGs_ontology-Unnamed_189
Caption: Click here for additional data file
Genes (42): ACVR1B, BRPF1, CCNT2, CHUK, CISH, CLSTN1, COPB1, DGAT2, EIF4G1, EP300, FOXO1, HDAC2, HMGA1, KLC1, KLF10, LY6D, MAD1L1, MAFF, MORC3, NEK9, NFIA, NRG1, NRG4, PAPOLA, PITX2, PLEKHG5, PPM1F, PPP2R5B, PROS1, PSMD12, PSMD14, PTK2B, RALY, SHQ1, TBC1D14, TFDP2, TMEM250, TRIP12, YWHAZ, ZBTB10, ZBTB18, ZNF658

Column: DataSheet5.xlsx-DEGs_ontology-Unnamed_190
Caption: Click here for additional data file
Genes (44): AKT1S1, ARHGEF17, ARHGEF28, AURKA, BTN2A2, CDKL5, DLL4, FBXW11, FYN, GTF2I, HMGA2, KLF11, KSR1, LTN1, MMP1, NOTCH1, NTRK2, NUP160, ODF2, PCYT2, PGF, PIN1, PPIF, PPP2R5A, PPP2R5D, PRKAA1, PSMC4, RAB6A, RHOBTB3, RNF187, SAV1, SHC1, SP8, SQSTM1, TGFBR1, TPMT, TRAF6, TRIM38, UBE2D2, VHL, ZBTB12, ZBTB17, ZNF205, ZNF445

Column: DataSheet5.xlsx-DEGs_ontology-Unnamed_191
Caption: Click here for additional data file
Genes (44): ADRB2, BRPF3, CCNT1, CDC25B, DR1, FOXN1, HAUS6, HDAC3, IL11RA, IL6ST, INHBA, IRF1, KMT5A, LY6E, MAPK8, MDM4, MEN1, MIGA2, MMP3, MMP9, MYH9, NEK7, NFE2L2, NFIB, NRG1, PLEKHG6, PPTC7, PRR5, PSMD11, PSMD13, RAP1B, RFFL, RHOBTB3, RNF141, TBC1D15, TCF7L2, TCFL5, TGFBR2, TOR1AIP1, UBE2D1, UBE2D3, VWF, ZNF202, ZNF689

Column: DataSheet5.xlsx-DEGs_ontology-Unnamed_192
Caption: Click here for additional data file
Genes (43): ACOT11, ANKRD28, ARHGAP17, ARHGEF16, BIRC6, BMP7, BTN2A1, COX18, CRY1, DNM3, ERBB2, FBXW11, INO80C, IRS1, KBTBD8, KDM4C, KLC1, KMT5A, LATS1, MAP2K3, MEN1, MNAT1, NFKB1, NUP153, NWD1, PIAS1, PPP2R5D, PSMD14, RHOBTB2, RNF10, RNF19B, RNF20, SASH1, SOCS3, SQSTM1, SRC, TENT5B, TNFRSF19, UBE2D1, UBE2E1, ZBTB14, ZNF202, ZNF74

Column: DataSheet5.xlsx-DEGs_ontology-Unnamed_193
Caption: Click here for additional data file
Genes (44): ACOT13, ARAP2, ATF7IP, ATP8B1, BIRC5, CALCOCO1, CLSTN1, CNBP, CREB1, CUL1, CUL9, ERBB2, ESR1, GSK3B, HSPA2, HSPA8, IGFBP3, IRAK4, KDM7A, KLC4, LAMTOR2, LIFR, MAP2K1, MEN1, NCKIPSD, NFKB2, NOTCH2, PORCN, PSRC1, PTK2B, RANGAP1, RASAL2, RNF20, RNF41, RORA, SHC1, TAF9, TGFBR3, TRAF2, TRIM33, ZBTB12, ZNF441, ZNF446, ZNF653

Column: DataSheet5.xlsx-DEGs_ontology-Unnamed_194
Caption: Click here for additional data file
Genes (45): ADAM17, AKAP8L, ALDH3A2, ARHGEF19, ASB1, CBL, CEBPA, CEBPB, CNBP, CREB1, DRAP1, DYRK1A, EOMES, FBXO22, FOXN3, FYN, HAUS2, HSP90AB1, IGFBP1, INO80D, IRAK4, IRF1, IRS2, KLC1, KLC3, KLC4, LAMB1, MID1, MMP9, NDC80, NFKB1, NPAS2, PIK3CA, PSMD13, RAB4A, RAP1A, SHC1, SPAG9, STOX1, SUPT16H, UBE2D1, WFS1, ZNF652, ZNF688, ZNF699

Column: DataSheet5.xlsx-DEGs_ontology-Unnamed_195
Caption: Click here for additional data file
Genes (43): ACLY, ADRA2C, ANKRD27, ANKRD49, ARHGEF18, BCL2L11, BMP4, CCNA2, CDC73, CDK7, COX18, CUL1, DDX3X, GLO1, GRK2, HDAC2, HGS, IL1RAP, IRS2, LATS2, LMTK3, MAPK6, NAP1L1, NFE2L2, NTRK2, NUP160, PIAS1, PITX2, RAB43, RASA1, RGCC, SEMA4A, STIP1, TAF1, THBS1, VGF, YWHAZ, YY1AP1, ZBTB10, ZBTB11, ZNF213, ZNF440, ZNF562

Column: DataSheet5.xlsx-DEGs_ontology-Unnamed_196
Caption: Click here for additional data file
Genes (43): ARFGAP3, ARHGAP21, BMP2, BNIP3L, CCNA1, CUL1, EDAR, ESRP2, FBXO22, FNIP2, FOXN2, GPD2, HDAC3, HTRA1, IPO5, KIF18A, LCK, MALT1, MEIS2, MORC3, MYH9, NUMA1, PAGR1, PPP1R13L, PPP4R3A, REST, RITA1, SEMA4D, SOCS1, SP2, SSB, STIP1, TIMELESS, TIRAP, TNFRSF1A, TOR1A, TOR1AIP1, UAP1, UBC, UBE2E1, YY1, ZNF445, ZNF697

Column: DataSheet5.xlsx-DEGs_ontology-Unnamed_197
Caption: Click here for additional data file
Genes (44): ADAM17, BIRC5, CDK6, CKAP4, CLU, CPAMD8, CREB1, DYRK1A, EPOR, ERC1, FGF5, FOXK2, FOXO4, HSPD1, IL6, IRF6, KLC3, LAMC2, LAMTOR3, LCK, MAPK3, MAPKAPK2, NCK2, NFKB1, NUPR2, PKMYT1, POFUT2, PSEN2, RBL1, RHOBTB2, SEMA4B, SP4, SRC, TBC1D13, TGFBR1, TRAPPC1, UBC, USP21, VRK2, ZBTB12, ZGPAT, ZNF202, ZNF440, ZNF737

Column: DataSheet5.xlsx-DEGs_ontology-Unnamed_198
Caption: Click here for additional data file
Genes (43): ABL1, ARFGAP2, BIRC6, CRK, DTNBP1, EIF4EBP1, ESPL1, FBXO11, FLCN, FOXK1, FOXN3, FST, IL6ST, LRP5, MAFB, MAPK8, MAPKAPK3, MDM2, MEN1, NCKIPSD, NFKB2, NKX3-1, NLRP3, NPAS2, NRG4, PIK3CA, PSEN1, PYCARD, RNF141, SEC16A, SEMA4C, SLC27A3, SOCS3, SSBP2, SUPT16H, TAF13, TBX2, THOC5, TNF, TNFRSF1A, TUBB6, UBE2S, YAF2

Column: DataSheet5.xlsx-DEGs_ontology-Unnamed_199
Caption: Click here for additional data file
Genes (42): ACTR3, BTBD1, CDC42BPG, CDH2, CDK2, CHMP7, COX14, CSF1R, DNAJB6, FBXW2, FNTA, FOXO3, GTF2F2, KLC4, LAMB1, LCK, MAPKAPK2, MEIS1, MRGBP, NFKB1, NKX3-1, NUP160, PBXIP1, PIK3C3, PIK3CA, PIN1, PPM1A, PYCARD, RGCC, RHPN1, RRBP1, SLC27A2, TBC1D14, TFDP2, THEM4, TRAPPC4, UFL1, USP2, USP7, ZNF212, ZNF441, ZNF804A

Column: DataSheet5.xlsx-DEGs_ontology-Unnamed_200
Caption: Click here for additional data file
Genes (41): ABL2, ARPC5, BAMBI, CBL, CDC25B, CEBPA, CHMP2B, CRK, CSNK1G2, DNAJA2, DRAP1, EIF5A, ERBB3, FSCN1, GFOD1, HAX1, HDAC9, IGFBP1, IGFBP3, ILF2, KLF4, KMT2D, LIMK2, MAP2K7, MAP3K7, NAGLU, NRG1, NUP50, RAB6A, SOCS6, SOD2, SON, SP8, STIP1, STK10, STK4, TMEM102, TOP1, TRAF6, ZBTB37, ZNF211

Column: DataSheet5.xlsx-DEGs_ontology-Unnamed_201
Caption: Click here for additional data file
Genes (42): ACTR2, ARHGAP21, ATP6V1D, BCL3, BIRC5, CAMK1G, CCNT2, CDK1, CDK6, DAB2, DVL3, ERBB2, ERN1, FOXO1, HDAC9, IL6ST, KPNA4, KPNB1, LAMA5, LCK, LIMK1, MAPK14, MDK, MDM4, MYO1C, NOTCH1, NUDT14, PIK3CA, PPM1F, PTPN6, RAB6A, RNF19A, RNF40, SMARCD1, SYNJ2, TBC1D15, TNFRSF10B, UBC, USP2, VEZF1, ZFP69B, ZNF562

Column: DataSheet5.xlsx-DEGs_ontology-Unnamed_202
Caption: Click here for additional data file
Genes (43): ANKRD28, ARID5A, BCAS3, BNIP2, BNIP3L, BRMS1L, CRCP, DNAJA4, DSG2, FOXL1, GON4L, GRB10, HDAC2, HDAC7, IDI1, KLC3, KRAS, LCK, LOX, MAP2K6, MAP3K7, MDM2, MEN1, MNAT1, MORF4L1, NLRP3, NUP54, PLXNA1, PPP1R13L, PRKAA1, RNF2, RTN4, SHC1, SNRPA1, SQSTM1, TAF11, TCF4, TNFRSF10A, TOR1B, UBE2E1, VPS4B, WDTC1, ZFP69

Column: DataSheet5.xlsx-DEGs_ontology-Unnamed_203
Caption: Click here for additional data file
Genes (41): ABHD4, ABL1, ANKRD28, ARPC5, CBX8, CDC42BPA, CHMP7, COX14, CRK, FBXW4, FOXO4, GPER1, HSPA8, KAT6A, KPNA1, KPNB1, LRP6, MAFB, MAK, MAP3K8, MSL1, MTA1, PDE5A, PPM1D, PPP1R12A, PTK2B, RALA, RHPN2, SAV1, SLC25A33, SPRY2, SYT8, TCF3, TRAF6, TUBGCP5, USP15, ZBTB34, ZFP69B, ZNF440, ZNF653, ZNF691

Column: DataSheet5.xlsx-DEGs_ontology-Unnamed_204
Caption: Click here for additional data file
Genes (40): ACVR1B, BCAR1, BCL7B, CDC25C, CHUK, CSF1R, CSF2, DLL4, ECT2, EIF3E, ERG, HDAC3, HIC1, HSPA9, IGF2R, INSIG2, KPNA4, MAP2K3, MAP2K7, MAPKAPK2, NDC80, NUP58, PDS5B, PIAS4, PPM1A, RAB4A, RBBP4, RHPN1, RNF187, ROCK1, SNRK, SOS2, SP2, STK3, SUPT16H, TERF2IP, UBE2N, VHL, YEATS2, ZNF652

Column: DataSheet5.xlsx-DEGs_ontology-Unnamed_205
Caption: Click here for additional data file
Genes (41): ABL2, ANKRD27, ATP6V1D, CCDC187, CCDC85B, CCNT1, CDK2, CDK5, COPS3, FIP1L1, FNIP1, GTF2F2, HIC2, IL13RA2, INSIG1, KRAS, LAMA5, LCOR, LTB, MAP2K4, MCPH1, MDM4, MLST8, NFE2L2, NFKB1, PICALM, PSMD12, RAB2A, RALB, ROCK2, SAV1, SOCS3, SQSTM1, SRGAP1, TAF7, TOB2, TRAPPC1, TSSK6, USP7, VEZF1, ZBTB17

Column: DataSheet5.xlsx-DEGs_ontology-Unnamed_206
Caption: Click here for additional data file
Genes (40): ABHD5, AKAP8L, ARHGAP21, BIRC2, BIRC5, DAB2, DRAP1, DVL3, EIF3D, ERBB3, ERG, GLYR1, HSPA8, IGFBP1, IGFBP3, ITGAV, MAF, MAP2K1, MAP2K6, MAP3K7, MDM2, MNAT1, MYH10, NRBP1, PSMD11, RAB1A, RNF10, ROCK1, SNCA, SRC, TAF2, THBS1, TNFRSF1A, TOR1A, UBE2D3, USP14, WFS1, YEATS2, ZFP36L1, ZNF746

Column: DataSheet5.xlsx-DEGs_ontology-Unnamed_207
Caption: Click here for additional data file
Genes (40): ARPC2, BCL2L11, BIRC3, BRMS1, CALCOCO1, CBX6, CBX8, COPS2, DCTN2, EFNB2, FHL2, GFPT2, HAX1, INO80C, KIF18A, KPNA1, MAF, NOP10, NRF1, NTRK2, PIAS3, PIN1, PLXNA1, PRKAA1, PSMD14, PTHLH, RALA, ROCK2, SACK1B, SUPT16H, TAF1, TAF9, TNIK, TNKS2, TNPO1, TRAPPC1, UBE2D1, USP2, ZNF503, ZPR1

Column: DataSheet5.xlsx-DEGs_ontology-Unnamed_208
Caption: Click here for additional data file
Genes (36): ANKRD26, CBX4, CDC73, CEBPD, CNIH1, CSNK1G2, DLX1, ERBB2, FBXW4, GRK5, HMGB2, HSPA9, MAFG, MSH2, MTA3, MYD88, NHERF1, NKX3-1, PKMYT1, RAB2B, RAD9A, RHPN2, RNF2, RORA, SEC16A, SEMA4D, SHC1, SRC, STK24, TFDP2, TPM4, TRIM56, TTK, UBE2E1, ZBTB47, ZNF436

Column: DataSheet5.xlsx-DEGs_ontology-Unnamed_209
Caption: Click here for additional data file
Genes (37): ABL1, ACACB, ACBD5, ACVR1B, ATF7IP, AURKA, BCL3, CFLAR, DNAJB2, ECT2, FYN, ILK, KAT6A, KCMF1, KIF18B, KMT2D, LAMA1, MOSPD2, NFAT5, NFE2L2, NLRC5, NUPR2, PPP1R13L, PSMD13, PTPRA, SDCBP, TBC1D8, TPM3, TRAF6, TRAPPC4, USP7, WFS1, YWHAE, YY1, ZBTB17, ZBTB46, ZFP69B

Column: DataSheet5.xlsx-DEGs_ontology-Unnamed_210
Caption: Click here for additional data file
Genes (39): ADD3, ADGRG1, ARHGEF39, ARPC2, ARPC5, AURKA, CALCOCO1, CBL, CISH, CUL1, DLL4, GFPT1, GSK3B, HSPA8, IDH1, INO80D, ITGA6, KDM4A, KLF4, MAFF, MAP2K3, MAP3K20, MDM2, NCK2, NLGN1, NPAS2, NRG1, POLD3, POLR2H, PXK, SIX1, SRF, SRGAP1, STK11, THOC3, VPS33A, ZBTB48, ZNF317, ZNF556

Column: DataSheet5.xlsx-DEGs_ontology-Unnamed_211
Caption: Click here for additional data file
Genes (38): ABL2, ACACA, ARHGAP29, ARID1A, CAMK2G, CANT1, CBX6, CDC45, CELF1, CHD3, CXXC1, FOXO3, GFPT1, GNA13, GRK5, HSP90AB1, IL33R, MAP2K4, MAPK8, MDM2, MET, MYD88, MYH10, NOTCH1, RBBP4, SESN3, SOD2, STK39, SYNJ2, TCF7L2, THOC2, TMEM115, TMEM132A, UBE2E1, USP5, ZNF436, ZNF554, ZNF641

Column: DataSheet5.xlsx-DEGs_ontology-Unnamed_212
Caption: Click here for additional data file
Genes (38): ATG101, CBX4, CDC25C, CEBPA, COPS2, DAPP1, EEF2, EIF1AX, ERBB2, ERBB3, FOXO1, FURIN, GOLPH3, HDAC3, HSPA6, ITGB1, KLF4, KMT2A, LBH, LRP5, MACO1, MAPK8, MCM7, MTM1, MYLIP, NKX3-1, PARD6B, PIK3CD, PMAIP1, POLR2L, RBBP4, SACK1B, TGFBR1, TOR1B, ZFP30, ZNF658, ZNF674, ZNF799

Column: DataSheet5.xlsx-DEGs_ontology-Unnamed_213
Caption: Click here for additional data file
Genes (39): ACTR3, ALDH3B2, ANKRD26, ARPC5, ATRAID, BMF, CBL, CCDC85B, CLEC7A, DLX1, DLX5, FBXO32, HMGA1, KIF4A, LRIG1, MAP2K1, MAPK3, MAPK7, MDM4, NFAT5, NUMA1, NUP160, PARD6A, PTK2B, SESN1, SFR1, STK4, SYT8, TBX2, TGFBR2, THOC5, TICAM1, TRIM52, UFM1, USP4, WFS1, ZBTB43, ZNF512B, ZNF556

Column: DataSheet5.xlsx-DEGs_ontology-Unnamed_214
Caption: Click here for additional data file
Genes (38): ACBD5, ARHGAP27, ARL13B, ASNS, CEBPB, CHMP2B, CISH, CLMN, DDX5, E2F2, ECT2, EIF5A, FBXO30, FOXK2, FUT1, FYN, GTF2F2, HSP90AB1, IDH1, IGF2R, MAFK, MED30, NACC1, PTBP1, RAP1B, REST, ROCK1, S1PR1, SAPCD2, SESN2, SHC1, SPRY2, TCF7L2, THBS2, USP3, VPS72, YWHAB, ZNF554

Column: DataSheet5.xlsx-DEGs_ontology-Unnamed_215
Caption: Click here for additional data file
Genes (39): ACBD3, ACTR2, ALDH3B1, ARHGAP25, ARHGEF39, BIRC5, CDC25B, CKS1B, CNN2, COPS3, E2F3, ERCC5, FBXO31, FUT4, GFPT1, GNG4, GTF2A2, HMGA2, IGFBP3, ITGB5, KMT2B, MAPK6, MCL1, NOTCH1, NRBP1, PAPOLA, PDCD4, PTK2B, PTPN11, ROCK2, SMYD2, SNRNP70, THBS1, TRA2B, UBE2E1, YAF2, ZBTB42, ZNF311, ZNF512B

Column: DataSheet5.xlsx-DEGs_ontology-Unnamed_216
Caption: Click here for additional data file
Genes (39): ANAPC2, ARHGAP29, BCAS3, CBFB, DAB2, E2F4, FNIP2, FOXO4, FYN, HDAC2, HSPA6, HSPA9, IL7R, LMNB1, MTM1, NAA16, NDC80, NFKB2, NHS, NKX3-1, NUP153, PBXIP1, PFDN1, PMVK, PTPN12, RASGRF2, SOCS3, SRC, TAF7, TFAP2A, THBS4, THOC6, TP53INP1, TPST1, UBE2E2, USP2, VPS72, ZC3H4, ZNF205

Column: DataSheet5.xlsx-DEGs_ontology-Unnamed_217
Caption: Click here for additional data file
Genes (38): ARHGAP24, ATP11B, BCL2L11, BCOR, BUB3, COPS3, DDX21, DLX4, EAPP, FHL2, FOXK1, FOXO3, HDAC3, HMGA1, HSPA2, IGFBP2, KIF18A, MACO1, MAF, MAPK3, MAPK7, MSH2, NAA15, NEURL1, PPP1R12A, RAB5A, SLCO1B3, SLITRK5, SNAP23, STK3, TFAP2A, YWHAH, YWHAQ, ZBTB17, ZNF407, ZNF430, ZNF503, ZNF689

Column: DataSheet5.xlsx-DEGs_ontology-Unnamed_218
Caption: Click here for additional data file
Genes (36): ARHGAP23, ARPC5, ASNS, ATP11A, CDC73, CHUK, CLASP2, CNIH1, CXXC5, DNMT3B, EIF2S2, ERBB3, FOXO1, HTR2C, KMT5A, MLLT3, MOAP1, MSH2, MTPN, NOTCH2, NTRK2, PICALM, PPP6R3, PSEN1, PTK2B, PTPN11, SLCO2A1, SOCS1, SRF, TFAP2C, THEM4, TIMM50, TPT1, TRIM33, UBE2E1, VEZF1

Column: DataSheet5.xlsx-DEGs_ontology-Unnamed_219
Caption: Click here for additional data file
Genes (36): ARHGAP27, BARX2, CBL, CBX4, CEBPG, CNPY3, COPS2, DIAPH1, DTX3L, ECE1, EIF2S1, ERBB2, FKBP4, FOXL1, FOXO3, HMGA2, HNRNPDL, ITGB8, KAT6A, KDSR, KIF18B, KMT2D, LBH, MAPK3, NPAS2, PMEPA1, PORCN, PTPN12, SMARCD1, STOM, TAF13, TGFB2, VASH1, VHL, YWHAE, ZNF446

Column: DataSheet5.xlsx-DEGs_ontology-Unnamed_220
Caption: Click here for additional data file
Genes (35): ARHGAP25, ARHGAP31, ARPC2, ARRB2, AXIN1, CDC42BPG, CSF1R, EMILIN1, FBXO10, GLIS2, GRK2, HDAC2, HOXB13, IRAK1, LRIG1, LRP5, MAPK14, MCFD2, METTL13, MORC2, NFKB1, NTN1, NUP153, RRM2, SH2B3, SMAD3, SP3, SPDL1, SQSTM1, THBS1, TNFRSF1A, WASF2, WFS1, ZNF317, ZNF688

Column: DataSheet5.xlsx-DEGs_ontology-Unnamed_221
Caption: Click here for additional data file
Genes (36): ARID1A, ASNS, CDC73, E2F7, ERC1, ESRRA, FBXL18, FBXO11, GRK5, HSPA2, IL6, IRAK2, KIF18A, KPNB1, LIMK2, MALT1, MDM2, NDC80, NLRC5, NOTCH3, PHF21A, PITX2, PPM1A, PPM1F, PRKAA1, PTK2B, RNF20, SIN3B, SLC9A1, TGFB1, TICAM1, TMEM115, TNIP2, TOPBP1, YWHAB, ZNF436

Column: DataSheet5.xlsx-DEGs_ontology-Unnamed_222
Caption: Click here for additional data file
Genes (36): ARHGAP24, BICRAL, CDK1, CDK6, COPS2, DIAPH3, EIF2S2, FBXO11, FBXW2, FOXK2, FYN, GLIS2, IMPACT, IRAK1, LIMK1, MLLT6, NCK2, OSBPL9, PCDH7, PDCD4, RASD2, SBNO2, SEMA4D, SMARCD3, SNAP23, SNRPB, TNFRSF10B, TNPO1, UBC, VPS72, WEE1, YAF2, ZFP90, ZNF445, ZNF792, ZNF799

Column: DataSheet5.xlsx-DEGs_ontology-Unnamed_223
Caption: Click here for additional data file
Genes (36): ABL2, ANAPC2, ARHGAP23, ARPC2, ARRB2, ATG101, BAIAP2, BARX2, DNMT3B, EIF2S1, ERBB3, HAX1, HIC1, HMGA2, ILF2, ITGB8, KIF4A, LAMA1, LBR, LRP6, MDM4, MED30, NKX3-1, NOTCH1, OSBPL8, POLR2H, PPP2R2D, PTPN9, RHEB, SDCBP, SOD2, TAF11, TGFBR1, TNFRSF9, ZNF202, ZNF556

Column: DataSheet5.xlsx-DEGs_ontology-Unnamed_224
Caption: Click here for additional data file
Genes (35): AAMP, ATXN1, CCDC85B, CDC42BPA, CHMP2B, COPS2, DIAPH1, DVL1, ERBB2, FBXW2, HMGA1, IL36RN, LCOR, LPIN1, LRP6, MEN1, MSL1, NFKB1, NOTCH2, OARD1, OSBPL7, PIK3C2A, PMEPA1, PTPN6, RAB5A, REST, SORD, SRF, TNFRSF10A, TUBA4A, UBE2S, YAF2, YWHAG, ZNF554, ZNF790

Column: DataSheet5.xlsx-DEGs_ontology-Unnamed_225
Caption: Click here for additional data file
Genes (36): ACBD3, ARHGAP31, BFAR, BICD1, BRAT1, DLG5, DNAJC2, FMNL3, IL6, INHBA, ITGA6, ITGAV, KMT2A, LPIN3, MAFG, MAP2K7, MAPK14, MYO1C, NFE2L2, NOTCH3, NRG1, PIAS1, PTPN4, RAB4A, RNF40, SH2B3, SMYD2, STK36, YWHAH, ZKSCAN3, ZNF311, ZNF441, ZNF622, ZNF628, ZNF641, ZNF746

Column: DataSheet5.xlsx-DEGs_ontology-Unnamed_226
Caption: Click here for additional data file
Genes (35): ABL1, ACBD5, ANAPC2, CBFB, CDK2, CDK6, E2F2, FNIP1, GRK4, IGFBP1, IL7R, ITGB6, KIF18A, LRP5, MAPK12, MCFD2, MET, NEURL1, NKX3-1, PIAS1, PICALM, PPM1A, PTBP2, PTPN2, RAN, RNF41, SLC26A2, SLC2A8, SLC4A7, SMAD6, SOCS6, SUN1, TP53INP2, WASF2, ZKSCAN3

Column: DataSheet5.xlsx-DEGs_ontology-Unnamed_227
Caption: Click here for additional data file
Genes (34): ACBD4, ATXN1L, BMP6, CALCRL, DIAPH3, DLX5, DVL3, E2F3, EDAR, ELF1, FMNL1, GRK6, ITGB1, MAP2K6, MAPK13, MDM2, MSL1, NFKB1, NRG1, POLR2L, PPP1R12A, PTPN6, RAB32, RAB5A, RHEB, SNRPB, SPDL1, ST6GALNAC2, TRIM44, TTK, YWHAQ, ZBTB47, ZNF562, ZNF669

Column: DataSheet5.xlsx-DEGs_ontology-Unnamed_228
Caption: Click here for additional data file
Genes (34): ABL1, ACLY, ACTR3, ARPC2, ARRB2, BMP4, BNIP3L, CHERP, CREB1, DLX6, E2F4, FMNL2, MAP2K7, MAPK3, MCL1, NOTCH1, NPC1, NTN1, NUP133, PICALM, PPP6R1, PTPN2, SASH1, SNRK, SRD5A1, SRPRA, TP53INP1, TPST1, UBE2S, ZBTB46, ZFP90, ZNF425, ZNF430, ZNF512B

Column: DataSheet5.xlsx-DEGs_ontology-Unnamed_229
Caption: Click here for additional data file
Genes (31): ACTR2, BMP4, BNIPL, CDC73, COPS2, CYCS, DAB2, DOCK6, DUSP22, E2F2, E2F7, ESRP2, HSPA9, KMT2B, MAFG, MAN1A2, MAP3K20, MAPKAPK3, NOTCH2, NTRK2, PPP2R5B, PSRC1, RAB30, SHC1, SRF, TAF7, THBS1, VDR, YWHAE, ZBTB18, ZNF440

Column: DataSheet5.xlsx-DEGs_ontology-Unnamed_230
Caption: Click here for additional data file
Genes (31): ABL2, BMP2, CBX8, CDK2, CUL1, DLG5, DMTF1, E2F3, E2F8, ELF4, ESRRA, FAM114A2, HSPA8, KMT2D, MAFK, MAPKAPK2, MCFD2, OSBPL3, PPM1A, PPP1R12A, PPP2R5A, PPP6R1, PPP6R3, PTHLH, PTPN1, PTPN6, SUPT16H, TCF7L2, TRAF3, YWHAE, ZBTB48

Column: DataSheet5.xlsx-DEGs_ontology-Unnamed_231
Caption: Click here for additional data file
Genes (32): ADAMTS1, CSF1R, CUL1, DOCK5, E2F4, EPHX2, FER, FOXO6, FSCN1, GALNT3, HAUS6, IL6, IMPACT, KSR1, LRP5, LRP6, MAP3K21, MDM2, MDM4, MLXIP, PICALM, RAB36, SEMA4D, SMAD3, TAF2, TFAP2A, THRAP3, USP7, YWHAB, YWHAG, ZBTB17, ZNF638
